Paper: PMC4114130
Gene lists read by software from the paper's tables and supplementary files (Rummagene). Names were converted to human gene symbols, whatever the organism studied; row order is not kept.

Column: 1477-5956-12-39-S4.xls-Supplementary_Table_1-Additional_file_4_Table_S1_-_Up-regulated_nodes_deleted_from_Figure_4_Acute_phase_coaggulation_complement_cascade_associated
Caption: tissue. Differential details of the dataset are shown in Figure 3B. A subset of 17**4**  Additional file 4: Table S1Up-regulated nodes deleted from Figure 5 (Acute phase/coaggulation/complement cascade associated)  Click here for file
Genes (21): A1BG, ALB, APCS, APOA1, C3, C4A, C4B, CFB, FGA, FN1, HP, HPX, IGL, ITIH2, ITIH4, SERPINA1, SERPINA3, SERPINF1, TF, THBS1, TTR

Column: 1477-5956-12-39-S5.xls-Supplementary_Table_2-Additional_file_5_Table_S2_-_Comparison_of_parental_CRC_tissue_CRC_vs_derived_spheroids_SPH_paired_samples_-_All_Data
Caption: Our analysis yielded a dataset of 1366 IPI database entries (131**5**)  Additional file 5: Table S2Comparison of parental CRC tissue (CRC) vs derived spheroids (SPH) (paired samples) - All Data  Click here for file
Genes (1283): A1BG, A2M, AARS1, ABHD10, ABHD11, ABHD14B, ACAA1, ACAA2, ACADM, ACADS, ACADVL, ACAT1, ACAT2, ACBD3, ACLY, ACO1, ACO2, ACOT13, ACOT2, ACOT7, ACOX1, ACP1, ACTA1, ACTA2, ACTB, ACTBL2, ACTG2, ACTN1, ACTN4, ACTR1A, ACTR2, ACTR3, ADH1A, ADPRH, ADPRS, AEBP1, AGR2, AGT, AHCY, AHNAK, AIFM1, AIMP1, AIMP2, AK1, AK2, AK3, AKR1A1, AKR1B1, AKR1B10, AKR1C1, AKR1C2, AKR1C3, AKR7A2, ALB, ALCAM, ALDH16A1, ALDH18A1, ALDH1A1, ALDH1B1, ALDH2, ALDH3A1, ALDH4A1, ALDH6A1, ALDH7A1, ALDH9A1, ALDOA, ALDOB, ALDOC, ANK1, ANP32A, ANP32B, ANPEP, ANXA1, ANXA11, ANXA2, ANXA3, ANXA4, ANXA5, ANXA6, ANXA7, AOC3, AP2B1, APCS, APEH, APEX1, APMAP, APOA1, APOA4, APOE, APOO, APRT, ARCN1, ARF1, ARF4, ARF5, ARF6, ARHGDIA, ARHGDIB, ARL1, ARL2, ARL6IP5, ARPC1B, ARPC2, ARPC3, ARPC4, ARPC5, ARPC5L, ASAH1, ASPN, ASS1, ATAD3A, ATAD3B, ATIC, ATP1A1, ATP1A2, ATP1B1, ATP2B3, ATP5F1A, ATP5F1B, ATP5F1C, ATP5MF, ATP5MG, ATP5PB, ATP5PD, ATP5PO, ATP6V1A, ATP6V1B2, ATP6V1E1, ATP6V1G2, AZU1, BAG2, BAG6, BAX, BDH1, BGN, BLVRA, BLVRB, BPHL, BPI, BRPF1, BSG, BUB3, C1QB, C1QBP, C1QC, C3, C4A, C4B, C4BPA, C6, C8G, C8orf82, C9, CA1, CA2, CACYBP, CALD1, CALM3, CALR, CALU, CAND1, CANX, CAP1, CAPG, CAPN1, CAPNS1, CAPRIN1, CAPS, CAPZA1, CAPZA2, CAPZB, CASP6, CAT, CAVIN1, CBR1, CBR3, CBX3, CBX5, CCAR2, CCDC6, CCT2, CCT3, CCT4, CCT5, CCT6A, CCT7, CCT8, CD2AP, CD44, CD59, CDH1, CDH17, CEACAM1, CEACAM5, CEACAM6, CFB, CFH, CFHR1, CFL1, CHCHD2, CHCHD3, CIRBP, CISD2, CKAP4, CKB, CKMT1B, CKMT2, CLCA1, CLEC3B, CLIC1, CLPP, CLPX, CLTC, CLTCL1, CLU, CMPK1, CNDP2, CNN1, CNN2, CNN3, CNP, CNPY2, CNRIP1, COASY, COL12A1, COL14A1, COL18A1, COL1A1, COL1A2, COL3A1, COL4A1, COL4A2, COL5A1, COL6A1, COL6A2, COL6A3, COLGALT1, COMT, COPA, COPB1, COPB2, COPE, COPG1, COPS8, COPZ1, CORO1A, CORO7, COTL1, COX4I1, COX5A, COX5B, CP, CPA3, CPNE1, CPOX, CPSF6, CPT2, CRIP2, CRK, CRYAB, CRYZ, CS, CSE1L, CSNK2A1, CSRP1, CSRP2, CSTB, CTNNA1, CTNNB1, CTNND1, CTSA, CTSB, CTSD, CTSG, CTSS, CTSZ, CTTN, CUL3, CUL4B, CYB5A, CYB5B, CYB5R3, CYC1, CYCS, DARS1, DCN, DCTN1, DCXR, DDOST, DDX1, DDX17, DDX39A, DDX3X, DDX5, DECR1, DEFA1, DERA, DES, DHX15, DHX9, DIABLO, DLAT, DLD, DLST, DNAJA3, DNAJB1, DNAJB11, DNM1L, DNM2, DNPH1, DPEP1, DPM1, DPP3, DPT, DPYSL2, DPYSL3, DSC1, DSG2, DSP, DUSP23, DUSP3, DUT, DYNC1H1, DYNC1I2, ECH1, ECHDC1, ECHS1, ECI1, EDARADD, EEA1, EEF1A1, EEF1A2, EEF1B2, EEF1D, EEF1G, EEF2, EHD1, EHD2, EHD4, EIF2AK2, EIF2S1, EIF3A, EIF3B, EIF3I, EIF3K, EIF3L, EIF4A1, EIF4E2, EIF4G1, EIF4H, EIF5A, EIF5A2, EIF5AL1, EIF6, ELAVL1, ELOB, EMC2, EMC7, EMD, EMILIN1, ENAH, ENO1, ENO2, EPB41L2, EPB42, EPCAM, EPPK1, EPRS1, EPS8, EPX, ERAP1, ERLIN1, ERO1A, ERP29, ERP44, ESD, ESYT1, ETFA, ETFB, ETHE1, EWSR1, EXOSC6, EZR, F13A1, F2, F7, FABP1, FABP5, FAHD1, FARSA, FASN, FBL, FBLN1, FBLN2, FBN1, FBP1, FGA, FGB, FGG, FH, FIP1L1, FIS1, FKBP2, FKBP3, FKBP4, FKBP9, FLNA, FLNB, FLNC, FLOT1, FMOD, FN1, FTH1, FTL, FUBP1, FUS, G3BP1, G6PD, GAA, GADD45GIP1, GALE, GALK1, GANAB, GAPDH, GATD3, GC, GCA, GDI1, GDI2, GFPT1, GGCT, GGH, GGT5, GLB1, GLIPR2, GLO1, GLOD4, GLUD1, GMDS, GNAI2, GNB2, GNPNAT1, GOLIM4, GOT1, GOT2, GPD2, GPI, GPX1, GPX2, GPX3, GPX4, GRB2, GRHPR, GRPEL1, GSN, GSR, GSS, GSTK1, GSTM1, GSTM3, GSTM4, GSTO1, GSTP1, GTF2I, GUSB, GYPA, H1-2, H2AC12, H2AC8, H2AZ2, H2BC13, H2BC21, H3-3A, H4C5, H6PD, HADH, HADHA, HADHB, HBA1, HBB, HBD, HBE1, HDGF, HDHD3, HDHD5, HDLBP, HEBP1, HEBP2, HEXA, HEXB, HFE, HIBADH, HIBCH, HINT1, HINT2, HK1, HLA-A, HLA-B, HLA-DRB1, HMBS, HMGB1, HMGCL, HMGCS2, HMOX1, HNRNPA0, HNRNPA1, HNRNPA2B1, HNRNPA3, HNRNPC, HNRNPCL1, HNRNPD, HNRNPDL, HNRNPF, HNRNPH1, HNRNPH2, HNRNPH3, HNRNPK, HNRNPL, HNRNPM, HNRNPR, HNRNPU, HNRNPUL1, HNRNPUL2, HP, HPCA, HPGD, HPR, HPRT1, HPX, HRG, HSD17B10, HSD17B12, HSD17B4, HSD17B8, HSDL2, HSP90AA1, HSP90AB1, HSP90B1, HSPA1A, HSPA1L, HSPA4, HSPA5, HSPA8, HSPA9, HSPB1, HSPD1, HSPG2, HSPH1, HTATIP2, HTRA2, HYOU1, IARS2, IDH1, IDH2, IDH3A, IDI1, IGF2BP2, IGFALS, IGL, IKBIP, IL1RN, IL4I1, ILF2, ILF3, ILK, IMMT, IMPDH2, INA, IPO4, IPO5, IQGAP1, ISOC2, ITGA1, ITGA2, ITGA2B, ITGA5, ITGA6, ITGAM, ITGAV, ITGB1, ITGB4, ITIH1, ITIH2, ITIH4, IVD, JUP, KANK2, KARS1, KCTD12, KHSRP, KIF5B, KPNB1, KRT1, KRT10, KRT13, KRT14, KRT16, KRT18, KRT19, KRT2, KRT20, KRT5, KRT6B, KRT7, KRT75, KRT8, KRT84, KRT9, LACTB2, LAD1, LAMA3, LAMA4, LAMB1, LAMB2, LAMB3, LAMC1, LAMC2, LAMP1, LAMTOR1, LAP3, LASP1, LCN15, LCN2, LCP1, LDHA, LDHB, LETM1, LGALS3, LGALS3BP, LGALS4, LIMA1, LMAN2, LMNA, LMNB1, LMNB2, LMO7, LONP1, LPP, LRPPRC, LRRC57, LRRC59, LRRFIP1, LTA4H, LTBP2, LTF, LUM, LYPLA1, LYZ, MAGOHB, MAN2B1, MANF, MAOA, MAP4, MAPRE1, MARCKS, MAT2B, MATR3, MCAM, MCCC2, MCM3, MCM4, MCM7, MCTS1, MDH1, MDH2, MEP1A, MESD, MGLL, MGST1, MGST3, MIF, MISP, MLEC, MMAB, MME, MMP1, MMP14, MMUT, MOGS, MPO, MPP1, MPST, MRE11, MRPL1, MRPL11, MRPL12, MRPL13, MRPL14, MRPL15, MRPL17, MRPL18, MRPL22, MRPL23, MRPL28, MRPL4, MRPL43, MRPL44, MRPL48, MRPL49, MRPL50, MRPS22, MRPS23, MRPS28, MRPS31, MRPS35, MRPS7, MRPS9, MRRF, MSN, MT-CO2, MTAP, MTDH, MTHFD1, MTHFD1L, MTSS1, MTX1, MUC13, MUC2, MVP, MYDGF, MYG1, MYH10, MYH11, MYH14, MYH9, MYL12B, MYL6, MYL6B, MYL9, MYO1C, MYOF, MZB1, NAA10, NAA50, NACA, NAGK, NAMPT, NANS, NAPA, NASP, NAXE, NDRG1, NDUFA12, NDUFA13, NDUFA5, NDUFA6, NDUFA8, NDUFA9, NDUFAF3, NDUFB10, NDUFB4, NDUFB7, NDUFB9, NDUFS1, NDUFS3, NDUFS4, NDUFS7, NDUFS8, NDUFV2, NFU1, NIBAN2, NID1, NID2, NIPSNAP1, NIPSNAP2, NIPSNAP3A, NIT2, NME1, NME1-NME2, NME3, NNMT, NONO, NPEPPS, NPM1, NQO1, NSF, NSFL1C, NSUN2, NT5C, NTPCR, NUCB1, NUCLEOLIN, NUDC, NUDT21, NUDT3, NUDT5, NUMA1, NUP35, OAT, OCIAD2, OGDH, OGN, OLA1, OLFM4, ORM1, ORM2, OSTF1, OXCT1, P3H1, P4HA1, P4HB, PA2G4, PABPC1, PACSIN2, PAFAH1B1, PAFAH1B2, PAFAH1B3, PAICS, PALLD, PARK7, PARP1, PARP4, PCBP1, PCBP2, PCCB, PCK1, PCK2, PCMT1, PCNA, PDAP1, PDCD4, PDCD5, PDCD6, PDCD6IP, PDHA1, PDHB, PDIA3, PDIA4, PDIA6, PDLIM1, PDLIM3, PDLIM5, PDXK, PEBP1, PEF1, PFDN2, PFDN5, PFKL, PFN1, PFN2, PGAM1, PGAM2, PGD, PGK1, PGLS, PGM1, PGRMC1, PGRMC2, PHB1, PHB2, PHGDH, PHPT1, PI15, PIGR, PIN1, PITHD1, PITPNA, PITPNB, PKM, PKP3, PLBD1, PLEC, PLG, PLIN2, PLIN3, PLOD1, PLOD2, PLOD3, PLPBP, PLS1, PLS3, PML, PMM2, PNP, PNPT1, POF1B, POGLUT3, POLDIP2, POLR2H, POSTN, POTEE, PPA1, PPA2, PPCS, PPIA, PPIB, PPIC, PPIF, PPL, PPP1CC, PPP2CA, PPP2R1A, PPT1, PRDX1, PRDX2, PRDX3, PRDX4, PRDX5, PRDX6, PRELP, PREP, PRKCSH, PRPH, PRPS1L1, PRPS2, PRPSAP1, PRTN3, PRXL2A, PSAT1, PSMA1, PSMA2, PSMA3, PSMA4, PSMA5, PSMA6, PSMA7, PSMB1, PSMB2, PSMB3, PSMB4, PSMB5, PSMB8, PSMB9, PSMC1, PSMC2, PSMC3, PSMC5, PSMC6, PSMD1, PSMD11, PSMD13, PSMD2, PSMD3, PSMD7, PSMD8, PSME1, PSME2, PSME3, PSPC1, PTBP1, PTGES2, PTGES3, PTGIS, PTPMT1, PTPN6, PTPRC, PTRH2, PURA, PXN, PYCARD, PYCR1, PYCR2, PYGB, RAB10, RAB11B, RAB14, RAB18, RAB1A, RAB1B, RAB21, RAB25, RAB2A, RAB5A, RAB5B, RAB5C, RAB6A, RAB6B, RAB7A, RAB9A, RAC1, RAC2, RACK1, RAD23B, RALA, RALB, RALY, RAN, RANGAP1, RAP1A, RAP1B, RAVER1, RBBP4, RBM14, RBM3, RBM4, RBM8A, RBP1, RCC1, RCN1, RCN3, RDX, REG1A, RHOA, RHOB, RHOC, RHOG, RIDA, RNASE3, RNH1, RPIA, RPL10A, RPL11, RPL12, RPL18, RPL18A, RPL21, RPL22, RPL23, RPL23A, RPL30, RPL4, RPL5, RPL6, RPL7, RPL7A, RPL9, RPLP0, RPLP1, RPLP2, RPN1, RPN2, RPRD1B, RPS10, RPS11, RPS13, RPS14, RPS15A, RPS16, RPS17, RPS19, RPS2, RPS25, RPS27A, RPS3, RPS4X, RPS5, RPS6, RPS7, RPS8, RPS9, RRAS, RRBP1, RSU1, RTN4, RTRAF, RUVBL1, RUVBL2, S100A8, S100A9, SAFB2, SAMHD1, SAR1A, SARS2, SCO1, SCP2, SDCBP, SDF2L1, SDHA, SDHB, SEC22B, SELENBP1, SEPTIN7, SEPTIN9, SERBP1, SERPINA1, SERPINA3, SERPINB1, SERPINB2, SERPINB4, SERPINB5, SERPINB6, SERPINB9, SERPINC1, SERPINE2, SERPINF1, SERPINF2, SERPING1, SERPINH1, SET, SF3A1, SF3B1, SF3B2, SF3B4, SF3B6, SFN, SFPQ, SFXN1, SFXN3, SH3BGRL, SHMT2, SLC12A2, SLC1A5, SLC25A11, SLC25A13, SLC25A24, SLC25A5, SLC3A2, SLC4A1, SLIRP, SLK, SMARCC2, SND1, SNRPA, SNRPB, SNRPD1, SNRPD2, SNRPD3, SNU13, SNX1, SNX2, SNX3, SNX9, SOD2, SOD3, SORBS1, SORD, SPR, SPRYD4, SPTA1, SPTAN1, SPTB, SPTBN1, SQOR, SRI, SRP14, SRPRB, SRRT, SRSF1, SRSF10, SRSF3, SRSF7, SRSF9, SSB, SSBP1, SSR1, SSR4, SSRP1, ST13, STAM, STIP1, STOM, STOML2, STRAP, STRBP, STX12, STX7, SUB1, SUCLA2, SUCLG1, SUCLG2, SULT1A3, SUMF2, SYNCRIP, SYNM, SYNPO2, TAF15, TAGLN, TAGLN2, TALDO1, TARDBP, TARS1, TAX1BP3, TBCA, TCERG1, TCP1, TF, TFAM, TFRC, TGFBI, TGM2, TGOLN2, THBS1, THBS2, THOP1, THRAP3, THY1, TIGAR, TIMM50, TIMP1, TINAGL1, TJP2, TKT, TLN1, TLN2, TMED10, TMED2, TMED4, TMED9, TMOD3, TMPO, TNC, TOMM22, TOMM40, TOMM70, TPD52, TPD52L2, TPI1, TPM1, TPM2, TPM3, TPM4, TPP1, TPR, TPSAB1, TPT1, TRA2B, TRAP1, TRAPPC3, TRIM28, TSFM, TSN, TSNAX, TST, TTBK2, TTR, TUBA1C, TUBA4A, TUBB, TUBB1, TUBB2A, TUBB3, TUBB4B, TUBB6, TUFM, TWF2, TXN, TXNDC12, TXNDC17, TXNDC5, TXNL1, TYMP, UBA1, UBE2I, UBE2K, UBE2M, UBE2N, UBE2V1, UCHL3, UFD1, UFL1, UGDH, UGGT1, UGP2, UQCRB, UQCRC1, UQCRC2, UQCRFS1, USO1, USP5, USP7, VAMP3, VARS1, VASP, VAT1, VCAN, VCL, VCP, VDAC1, VDAC2, VDAC3, VIL1, VIM, VPS26A, VPS29, VPS35, VTN, VWA1, WARS1, WDR1, WDR5, XRCC5, XRCC6, YARS1, YBX1, YBX3, YKT6, YWHAB, YWHAE, YWHAG, YWHAH, YWHAQ, YWHAZ, ZYX

Column: 1477-5956-12-39-S7.xls-Supplementary_Table_4-Unnamed_1
Caption: up-regulated in spheroids in at least two out of three sample pairs (Additional file **7**)  Additional file 7: Table S4Comparison of parental CRC tissue (CRC) vs derived spheroids (SPH) (paired samples) - Proteins exhibiting Fold Change > 1.5-fold in at least 2 out of 3 CRC/SPH pairs  Click here for file
Genes (372): A1BG, A2M, AARS1, ACOT13, ACOT7, ACP1, ADH1A, AEBP1, AGT, AHNAK, AIMP1, AIMP2, AK1, AK3, AKR1A1, AKR7A2, ALB, ALCAM, ALDH16A1, ALDH1A1, ANP32B, AP2B1, APCS, APEH, APEX1, APOA1, APOA4, APOE, ARCN1, ARF6, ARHGDIA, ARHGDIB, ARPC1B, ARPC2, ARPC5, ASAH1, ATIC, ATP5MF, BAG2, BAX, BPHL, C1QB, C3, C4A, C4B, C8G, CACYBP, CALD1, CALM3, CANX, CAPRIN1, CASP6, CBR1, CBX3, CBX5, CCT6A, CFB, CFH, CFHR1, CISD2, CLCA1, CLEC3B, CLU, CMPK1, CNDP2, CNN2, CNN3, COL12A1, COL14A1, COL4A1, COL4A2, COPE, CORO7, COTL1, CP, CPSF6, CRIP2, CRYZ, CSRP1, CSRP2, CTNNB1, CTNND1, CTSB, CTSD, CTSS, CUL4B, DDOST, DDX17, DNAJB1, DNM2, DNPH1, DPEP1, DPYSL3, DSG2, DUSP3, DUT, ECHDC1, EEF1B2, EIF2S1, EIF3I, EIF4H, ELAVL1, EMD, ENO1, EPB41L2, EPPK1, EPX, EWSR1, F13A1, F2, F7, FABP5, FBLN2, FBN1, FBP1, FGA, FGB, FGG, FLNA, FLNB, FN1, FUBP1, GATD3, GC, GGCT, GLO1, GLOD4, GMDS, GNAI2, GPX2, GPX4, GRB2, GRHPR, GSS, GSTO1, GTF2I, H2BC13, H2BC21, H3-3A, H4C5, HNRNPA0, HNRNPA1, HNRNPA2B1, HNRNPA3, HNRNPC, HNRNPD, HNRNPF, HNRNPH3, HNRNPUL1, HNRNPUL2, HP, HPRT1, HPX, HRG, HSD17B12, HSP90AA1, HSPA4, HSPB1, HSPH1, IDH1, IGFALS, IGL, ILF3, ILK, INA, IPO4, ITIH1, ITIH2, ITIH4, KCTD12, KHSRP, KIF5B, KRT1, KRT14, KRT9, LASP1, LCN15, LCP1, LDHB, LGALS3BP, LIMA1, LMNB1, LPP, LRRC57, LRRC59, LTBP2, MAGOHB, MAN2B1, MAT2B, MATR3, MCM3, MCM7, MCTS1, MDH1, MGST3, MIF, MLEC, MSN, MT-CO2, MTAP, MTHFD1, MTX1, MZB1, NAGK, NANS, NDRG1, NDUFA6, NDUFA9, NDUFAF3, NDUFS4, NIBAN2, NIT2, NME1-NME2, NNMT, NSUN2, NTPCR, NUCLEOLIN, NUDT21, NUDT3, NUDT5, NUP35, OCIAD2, OGDH, OLA1, ORM1, ORM2, OSTF1, PABPC1, PAFAH1B2, PAICS, PALLD, PARP1, PCNA, PDCD4, PDCD5, PDCD6IP, PDLIM1, PDLIM3, PEBP1, PFDN2, PFDN5, PGK1, PGLS, PGM1, PHGDH, PHPT1, PITHD1, PITPNB, PKM, PLG, PNP, PPA1, PPIA, PPIF, PPT1, PREP, PRPH, PRPS2, PSMA3, PSMA4, PSMA6, PSMB2, PSMB4, PSMB8, PSMC6, PSMD1, PSME1, PSPC1, PTBP1, PTGES3, PTPRC, PURA, PYCARD, RAC1, RAP1A, RBM14, RHOA, RHOB, RPIA, RPL10A, RPL11, RPL18, RPL18A, RPL21, RPL4, RPL6, RPN2, RPRD1B, RPS10, RPS13, RPS14, RPS15A, RPS19, RPS4X, RPS6, RPS7, RPS9, RRBP1, SAFB2, SAMHD1, SCO1, SERPINA1, SERPINA3, SERPINB6, SERPINC1, SERPINF1, SERPINF2, SERPING1, SET, SF3B1, SF3B4, SF3B6, SFPQ, SH3BGRL, SLC12A2, SLC25A11, SLC25A13, SNRPA, SNRPD2, SNX1, SNX3, SPTAN1, SPTBN1, SRP14, SRPRB, SRSF1, SRSF10, SRSF3, SRSF7, SSB, SSRP1, STIP1, STX12, STX7, SUCLG2, TAF15, TAGLN, TAGLN2, TBCA, TCP1, TF, THBS1, THY1, TLN1, TLN2, TPD52, TPI1, TPP1, TRA2B, TRIM28, TTR, TXNDC17, TXNDC5, TXNL1, TYMP, UBA1, UBE2I, UBE2N, UBE2V1, UCHL3, USP5, VAMP3, VASP, VCAN, VIM, VPS35, WARS1, WDR1, XRCC6, YWHAE, YWHAH, ZYX
